Gene lists read by software from the paper's tables and supplementary files (Rummagene). Names were converted to human gene symbols, whatever the organism studied; row order is not kept.

Genes (13): ACKR3, CDH23, IL2RB, MEGF6, MMP3, MPEG1, NPR1, PTH1R, RASGRF1, RASGRP2, TGM1, TLR1, TNFRSF9
Column: ijms-26-11699.nxml-Table_1-Downregulated_Genes

Paper: PMC12691738
